Gene lists read by software from the paper's tables and supplementary files (Rummagene). Names were converted to human gene symbols, whatever the organism studied; row order is not kept.

Genes (13): GSS, MT4, MT1M, MMP2, MTF1, MT1E, GCLC, SLC7A8, SLC7A5, MT1G, GCLM, MT2A, MT1A
Column: 41598_2019_47284_MOESM1_ESM.xlsx-Supp_Table_1-Supplemental_Table_1_Candidate_genes_in_MeHg_Metabolism
Caption: A total of 402 variants spanning **1**  supplemental table 1, supplemental table 2, & supplemental table 3

Paper: PMC6659774
